Paper: PMC5955095
Gene lists read by software from the paper's tables and supplementary files (Rummagene). Names were converted to human gene symbols, whatever the organism studied; row order is not kept.

Column: oncotarget-09-23532.nxml--Gene_symbol
Caption: transduction, transcription DNA-templated, metabolic pathway, apoptotic process, cell adhesion, intrinsic apoptotic signaling pathway by p5**3**  Downregulated genes of selected enriched gene ontology categories following irradiation are shown based on sets of statistically significant changes (P < 0.05)BBC3DCCPYCARDTRAF5XAF1BEX2CASP1CTSHC5AR1ELMO1IL1BMAP2K6NR4A1PMAIP1SFRP2YARSPERPZMAT1ZNF385DTNFRSF14ITGA4ICAM1RFTN1IL33TLR3CMKLR1TNFSF18
Genes (27): BBC3, BEX2, C5AR1, CASP1, CMKLR1, CTSH, DCC, ELMO1, ICAM1, IL1B, IL33, ITGA4, MAP2K6, NR4A1, PERP, PMAIP1, PYCARD, RFTN1, SFRP2, TLR3, TNFRSF14, TNFSF18, TRAF5, XAF1, YARS1, ZMAT1, ZNF385D

Column: oncotarget-09-23532-s004.xlsx-Sheet1-gene
Caption: radiation responsive genes, 427 were upregulated and 667 were downregulated (Supplementary Tables 2 and **3**)
Genes (579): ABCA3, ACOX2, ACSM5, ACSS1, ACSS3, ACTRT3, ADAM8, ADAMTS5, ADAMTS7, ADAMTSL5, ADCY10, ADD2, ADGRG1, AGPAT2, AIFM2, AK5, AKAP19, AKAP6, AKNA, AKNAD1, ALDH1L2, ALDH2, ALDH7A1, ALG1, ALOXE3, ALPK2, AMTN, ANGPT4, ANGPTL2, ANKRD53, ANKRD55, ANKS1B, ANO2, ANO5, APBB1IP, APOH, APOL1, APOL6, AR, ARAP2, AREG, ARHGEF2, ARHGEF37, ARL14EPL, ARMC9, ASNS, ASS1, ATF4, ATP11A, ATP2A3, ATP6V0D2, ATP8A1, ATP8B1, B3GALNT1, BBC3, BCAM, BCAN, BEND7, BEX2, BHMT2, BTG1, C10orf67, C11orf87, C11orf96, C5AR1, C5orf63, CA2, CACNG7, CACNG8, CADM1, CAMK1D, CARS1, CASP10, CASTOR1, CBS, CCDC102B, CCDC152, CCDC159, CCDC167, CCDC178, CCDC3, CCND2, CD22, CD40, CD9, CDH11, CDH7, CEBPG, CEP120, CHAC1, CHGB, CHI3L1, CHN1, CHRDL1, CISH, CLDN23, CLEC3B, CLMN, CLU, CMKLR1, CMKLR2, CMTM7, COL13A1, COL14A1, COL4A5, COL4A6, COLEC10, CORO2B, CPEB3, CPNE4, CREB3L3, CREBRF, CSGALNACT1, CTH, CTSH, CTSV, CXADR, CYP17A1, CYP26B1, CYP2S1, CYRIA, DAB2IP, DCC, DDIT3, DDIT4, DDIT4L, DIO2, DIRAS1, DKK3, DLX3, DMC1, DMGDH, DPP4, DUSP10, DYNC1I1, E2F7, EFEMP1, EGR1, EIF4EBP1, ELF5, ELMO1, EPG5, EPHA4, EPSTI1, ERFE, ERICH2, ERN1, ETV5, EXPH5, FABP7, FAM131C, FAM221A, FAM241A, FAR2, FBLN1, FBLN7, FBXL16, FBXO27, FDCSP, FEZ1, FGF18, FGF7, FIBIN, FJX1, FKBP11, FN3K, FNDC4, FOS, FOXF1, FOXP2, FRAT1, FRY, FUT1, FZD8, GABRG3, GADD45A, GALM, GALNT16, GAP43, GCSAML, GDF15, GKAP1, GLDC, GMPR, GNG11, GOT1, GPC2, GPCPD1, GPR37, GPRC5C, GPRIN3, GPT2, GRIK2, GSTM5, GTPBP2, GULP1, GYPC, H1-2, HAS1, HAX1, HDHD3, HECA, HECW1, HERPUD1, HEY1, HGF, HIP1R, HMCN2, HMSD, HNMT, HPCAL1, HPGD, HR, HSD11B1, HSPB6, HSPBAP1, ICAM1, IDNK, IFIT2, IGDCC4, IGFBP1, IGFBP5, IGSF3, IL15RA, IL18, IL1A, IL1B, IL20RB, IL21R, IL33, IL34, IL36RN, IL7, ILDR2, IRF1, IRF7, IRX5, ISL1, ISL2, ISM1, ISYNA1, ITGA11, ITGA2, ITGA4, ITGAL, ITGB8, ITPKA, JUP, KATNAL2, KCNA3, KCNB1, KCND2, KCNE4, KCNH1, KCNJ2, KCNN2, KCNS1, KCTD16, KIAA0040, KIAA1671, KIT, KLF15, KLF2, KLF4, KLF9, KLHDC7B, KLHL4, KRT7, LAMA2, LAMA3, LAMA5, LARP6, LBP, LIMCH1, LIN7A, LIPE, LLGL2, LMO2, LONRF2, LRATD2, LRIG3, LRP5, LRRC63, LRRK2, LTBP1, LURAP1L, LZTS1, MAGEA1, MAGEC1, MAGEC2, MAGEE1, MAML3, MAN1C1, MANSC1, MAP2K6, MAPK10, MBNL3, MBOAT1, MCOLN2, MEST, MFAP2, MFSD6, MGARP, MGST2, MLXIPL, MOCOS, MOCS1, MPP7, MRS2, MTHFD2, MX1, MXD1, MXRA8, MYEF2, MYL9, MYLIP, MYO5B, NACAD, NAP1L2, NAPRT, NARS1, NBEA, NCOA7, NDP, NDST3, NES, NFIB, NID1, NINJ1, NIPAL2, NLRP12, NLRP3, NME5, NMRAL1, NNMT, NOTCH3, NPAS2, NPIPA5, NR2F1, NR4A1, NR4A2, NRCAM, NUPR1, NXN, NXPE2, OSR2, OTUD1, PARD3, PARD6A, PATJ, PCBP3, PCDH17, PCK2, PCSK4, PDCD4, PDE10A, PDE1A, PDE4D, PDGFRA, PERP, PGF, PHGDH, PHYH, PLAC9, PLAT, PLAU, PLEKHA6, PLEKHB1, PLPP7, PLXNA4, PMAIP1, PNMA2, PODXL2, PPARGC1A, PPL, PPM1L, PPP1R1C, PRDX2, PRKAA2, PRKCE, PRKCZ, PRKX, PROCA1, PRR9, PRRX2, PRSS3, PSAT1, PSPH, PSTPIP2, PTER, PTGFR, PTPRN2, PYCARD, QNG1, RAB33A, RAB38, RAB39B, RAMP1, RANBP3L, RASD1, RASL10B, RASSF9, RBM24, RFTN1, RGL3, RGS17, RGS7, RGS9, RHBDD1, RIPK4, RND2, RNF208, RNFT2, ROBO4, RORB, RPS27, RPS6KA2, RPS6KA6, RSL24D1, RTL5, RTL9, RTN4R, RUNDC3B, S100A13, S100A16, S1PR1, SAGE1, SAMD12, SATB1, SAXO2, SCG2, SCN9A, SDK2, SEC11C, SECTM1, SEMA3D, SERP2, SERPINI1, SESN2, SFRP2, SFRP4, SGCG, SH3BGRL2, SHC2, SIGIRR, SLAIN1, SLC14A1, SLC1A1, SLC1A4, SLC1A5, SLC25A4, SLC29A4, SLC35D2, SLC38A1, SLC3A2, SLC45A1, SLC47A1, SLC4A10, SLC5A9, SLC6A15, SLC6A9, SLC7A11, SLC7A5, SLITRK2, SLITRK6, SMOC1, SNAI1, SNCG, SNED1, SOCS2, SPATA4, SPRY1, SPRY4, SRRM3, ST8SIA1, ST8SIA5, STK32A, SUSD2, SVIP, SYBU, SYNE3, SYT1, SYT13, TARS1, TBC1D8, TBX3, TCF21, TCP11L2, TFAP2C, TFPI2, TGFA, TGIF2LX, TGM2, THBD, THRB, THSD1, TIMP3, TIMP4, TLE1, TLR3, TMBIM1, TMCC3, TMEFF2, TMEM100, TMEM108, TMEM132D, TMEM156, TMEM200C, TMEM255B, TMEM268, TMEM35A, TMOD1, TMT1A, TNFAIP2, TNFRSF11B, TNFRSF14, TNFSF10, TNFSF13B, TNFSF18, TOGARAM2, TOR4A, TP63, TPBG, TRABD2B, TRAF5, TRIB3, TRIOBP, TRO, TSLP, TSPAN15, TSPAN32, TSPAN7, TTC29, TTC39A, TUSC3, TWIST2, ULBP1, UNC5B, UNC5C, VCAN, VGLL2, VILL, VLDLR, VSTM2L, VSX1, VWA5A, VWCE, VXN, WARS1, WLS, XAF1, XBP1, YARS1, ZBTB7C, ZFP14, ZG16B, ZKSCAN7, ZMAT1, ZNF138, ZNF273, ZNF30, ZNF354B, ZNF385D, ZNF396, ZNF419, ZNF521, ZNF528, ZNF549, ZNF563, ZNF572, ZNF608, ZNF674, ZNF680, ZNF71, ZNF792, ZNF85, ZNF875, ZNF883, ZSCAN16

Column: oncotarget-09-23532-s005.xlsx-Sheet1-GO_0006954_inflammatory_response
Caption: and ribonuclease A activity genes (Tables 1 and 2, and Supplementary Tables 2 and **4**)
Genes (56): ACKR3, ALK, AXIN2, BAMBI, BDKRB1, BDKRB2, C3, CCL26, CCL3, CDC25A, CHST4, COL1A1, COL5A1, COL8A1, CSPG4, CXCL8, CYP1A1, DLX5, E2F8, EDN1, EPHA3, EPHB3, EPHB4, ERG, FGF5, FPR1, FSCN1, GBP5, GLIPR2, GPR68, GRPR, IL24, IL36B, IL7R, LCP1, MYH10, NDNF, NFATC4, NFKBID, NRP2, NRXN3, PDK1, PODXL, PSG2, PTGER2, ROS1, SDC1, SERPINE1, TGFB3, TNFAIP3, TNFRSF10D, TNIP3, UHRF1, WWC1, XCR1, ZC3H12A

Column: oncotarget-09-23532-s003.xlsx-Sheet1-gene
Caption: cells. Among these 1094 radiation responsive genes, 427 were upregulated and 667 were downregulated (**Supplementary Tables 2**)
Genes (359): ABAT, ABCB10, ABCB5, ABCC2, ABI3, ABI3BP, ABLIM1, ACKR3, ADAM12, ADAM19, ADAMTS1, ADAMTS14, ADARB1, AK4, ALK, ALPL, AMIGO2, ANKRD1, ANKRD24, APLN, ARHGAP15, ARHGDIB, ARHGEF40, ARMH4, ARSI, ASIC1, ASRGL1, ATP1A3, AXIN2, BAMBI, BAZ1A, BCL11B, BCL7A, BCOR, BEND3, BICDL1, BMP1, BNIP3, BRIP1, BTC, BTG4, C1QL4, C3, C7orf57, CA9, CACNA1G, CACNA2D3, CAMK2A, CASQ1, CCBE1, CCDC80, CCDC85A, CCL26, CCL3, CD2, CDA, CDC25A, CDCA7, CDH23, CDK18, CH25H, CHD7, CHI3L2, CHRNB4, CHST4, CLEC2A, CLIC2, CLSPN, CLSTN2, CNGA3, COL1A1, COL5A1, COL8A1, CPA4, CRISPLD2, CSPG4, CSRP2, CXCL14, CXCL8, CYP1A1, CYP2E1, CYP46A1, DAAM2, DCN, DENND2A, DLX5, DMBX1, DMKN, DNAJC22, DOCK2, DPF1, DRGX, DTL, DTX4, DUSP7, DYDC2, E2F2, E2F8, EBI3, EDEM3, EDIL3, EDN1, EFNA3, EGLN3, EIF5, ELFN2, ELMOD1, EMILIN2, ENHO, ENPP2, ENTREP2, EOMES, EPHA3, EPHB3, EPHB4, EPOP, ERG, F3, FAM111B, FAM124A, FAM222A, FAM43B, FANCM, FBLN5, FGF5, FIBCD1, FKBP5, FMN1, FMN2, FOXG1, FOXP4, FPR1, FRMD6, FSCN1, FZD2, GAS1, GASK1B, GATA2, GBP5, GDPD5, GJA1, GJB2, GLIPR2, GLIS3, GNGT2, GPR156, GPR17, GPR3, GPR68, GPX3, GRID2, GUCY1A1, HAS2, HHIPL2, HKDC1, HLA-A, HMGCS1, HOXC8, HS3ST2, HS3ST3A1, HSD17B2, ID3, IGFL2, IGFL3, IGSF22, IL1R1, IL1R2, IL1RN, IL24, IL32, IL36B, IL7R, IRS1, IRX6, ISLR, ITGAD, JCAD, JPH1, KATNBL1, KCNK2, KCNN3, KCNQ5, KIF21B, KLHL38, KLRF2, LAYN, LCE5A, LCN9, LCP1, LDB2, LDB3, LDOC1, LGMN, LGR4, LHX6, LMF1, LOX, LOXL1, LOXL2, LPO, LRCH2, LRRC32, LRRN3, LSAMP, LY6K, MAFB, MAPT, MB21D2, MME, MMP12, MMP3, MMP7, MOK, MRGPRF, MUC1, MYBL2, MYH10, MYO7B, MYPN, N4BP2, NDNF, NEBL, NFATC4, NFKBIA, NFKBID, NHERF2, NMB, NPTXR, NRIP1, NRP2, NRXN3, NT5M, NUAK2, NYAP1, ODAPH, OLFML3, OPRK1, OTOGL, P4HA2, PALM3, PAPSS2, PBX1, PCDH15, PCOLCE2, PCSK5, PDE3A, PDK1, PDZRN3, PFKFB3, PHF21B, PI3, PKDCC, PKP2, PLEKHG3, PLEKHG4B, PLK2, PM20D2, PNCK, PODXL, POSTN, POU2F2, PPFIA4, PRKCH, PRR5L, PSD4, PSG4, PSG5, PTGER2, PTGES, PTPRS, PXDN, RAB9B, RASD2, RHBDL3, RHOBTB3, RIPOR3, RNASE1, RNASE2, ROS1, RPP25, RPTN, RSPO3, SBSN, SCARF2, SCIN, SDC1, SDK1, SEMA6B, SERPINA1, SERPINB2, SERPINE1, SH3RF3, SLC16A14, SLC16A5, SLC19A3, SLC28A3, SLC7A7, SLC7A8, SLC8A1, SLCO1B3, SMAD9, SNAI2, SORCS2, SOX4, SP6, STAC2, STING1, STRA6, STXBP6, SUGCT, SYT15, SYT7, TAFA3, TAGLN3, TANC1, TEKT5, TENM2, TENT5B, TFRC, TGFB3, TMEM121, TMEM132A, TMEM45A, TMEM86A, TNFAIP3, TNFRSF10D, TNFRSF19, TNIP3, TNS1, TOX, TP73, TPM1, TRIM29, TRIM55, TRNP1, TSHZ2, TSPAN13, TSPAN18, TSPEAR, TTC9, UHRF1, URB2, USH2A, VGLL3, VSTM4, WDFY1, WFDC8, WNT5B, WWC1, XCR1, ZC3H12A, ZC3HAV1L, ZNF395, ZNF493, ZNF503, ZNF536, ZNRF1, ZP1, ZSWIM5
